Paper: PMC10721847
Gene lists read by software from the paper's tables and supplementary files (Rummagene). Names were converted to human gene symbols, whatever the organism studied; row order is not kept.

Column: 41598_2023_Article_49558.nxml--Description
Caption: of different subsets of immune cells in LUAD and LUSC using TIMER and GEPIA databases1**3**  Correlation analysis between PKM2 and marker genes of immune cells in GEPIANormalRCD8+ T cellT cell (general)CD3ECD2B cellCD79ANeutrophilsCCR7Dendritic cellHLA-DQB1HLA-DRAHLA-DPA1CD1CITGAXTh1STAT4STAT1IFN-γTfhTh17TregSTAT5BTGFβT cell exhaustionCTLA4LAG3GZMB
Genes (15): HLA-DRA, CCR7, GZMB, LAG3, CD2, HLA-DPA1, CD3E, ITGAX, STAT4, CTLA4, CD79A, HLA-DQB1, STAT5B, CD1C, STAT1
